Paper: PMC6281607
Gene lists read by software from the paper's tables and supplementary files (Rummagene). Names were converted to human gene symbols, whatever the organism studied; row order is not kept.

Column: 41398_2018_291_MOESM4_ESM.xlsx-Feuil1-GeneNameFisher
Caption: Supplementary table 2
Genes (13): ABCC10, ACP3, ARHGAP9, BOC, CCDC171, ERI3, LGR5, MYO1E, NDUFAF2, PLCXD3, TAFA3, TCF7L1, VPS52
